Source: Rummagene, which extracts columns of genes from supplementary tables. Genes are given as human symbols even where the study used another organism, and not in the table's order.

Genes (30): AR BCL2 BIRC5 CASP3 CHRM1 CRP EGFR ESR1 ESR2 FOS HSPB1 ICAM1 IL6 JUN MAPK1 MAPK14 MAPK3 MAPK8 MYC NR3C1 PTEN RELA RUNX2 SMAD3 SMAD4 SRC STAT3 TNF TP53 VEGFA
Column: ECAM2023-5301024.nxml--MCC
Caption: by 7-methoxy-2-methylisoflavone and ESR2, and the binding mechanism is shown in Figure 7 and **Table 6**  Molecular docking resultsQuercetinCASP3BIRC5ARVEGFAIL6FOSMYCKaempferolLuteolinEGFRIsorhamnetinESR27-methoxy-2-methylisoflavone

Genes (30): AR BIRC5 CASP3 EGFR ESR1 ESR2 FOS HIF1A HSPB1 ICAM1 IL6 INS JUN MAPK1 MAPK14 MAPK3 MAPK8 MMP9 MYC NGF NR3C1 PRKCA PTEN PTGS2 RELA SRC STAT3 TNF TP53 VEGFA
Column: ECAM2023-5301024.nxml--Closeness

Genes (30): AR BCL2 BIRC5 CASP3 CRP EGFR ESR1 ESR2 FOS HIF1A HSPB1 ICAM1 IL6 INS JUN MAPK1 MAPK14 MAPK3 MAPK8 MYC NR3C1 RAF1 RB1 RELA SMAD3 SRC STAT3 TNF TP53 VEGFA
Column: ECAM2023-5301024.nxml--MNC

Genes (30): ACHE AR BCL2 BIRC5 CASP3 CHRM1 CRP EGFR ESR1 ESR2 FOS GRIA2 HSPB1 ICAM1 IL6 JUN MAPK1 MAPK14 MAPK3 MAPK8 MYC NR3C1 RAF1 RB1 RELA SRC STAT3 TNF TP53 VEGFA
Column: ECAM2023-5301024.nxml--Degree

Genes (30): AR BCL2 BIRC5 CASP3 CRP EGFR ESR1 ESR2 FOS HIF1A HSPB1 ICAM1 IGF1 IL6 JUN MAPK1 MAPK14 MAPK3 MAPK8 MYC NR3C1 RB1 RELA SMAD3 SMAD4 SRC STAT3 TNF TP53 VEGFA
Column: ECAM2023-5301024.nxml--EPC

Genes (23): AR BIRC5 CASP3 EGFR ESR1 ESR2 FOS HSPB1 ICAM1 IL6 JUN MAPK1 MAPK14 MAPK3 MAPK8 MYC NR3C1 RELA SRC STAT3 TNF TP53 VEGFA
Column: ECAM2023-5301024.nxml--Name

Genes (9): AR BIRC5 CASP3 EGFR ESR2 FOS IL6 MYC VEGFA
Column: ECAM2023-5301024.nxml--Compound

Paper: PMC9935813
